Paper: PMC2858696
Source: Rummagene, which extracts columns of genes from supplementary tables. Genes are given as human symbols even where the study used another organism, and not in the table's order.

Column: pgen.1000916.s010.doc-0-implied_nearby_GENE
Caption: respective SNPs (all p≤.005). Details on all analysed candidate gene SNPs are provided in **Table S4**  DISCOVERY: GWAS-based SNPs of previously reported candidate markers for BMI and/or obesity sorted by chromosome and physical position. The first two columns indicate the name of a previously identified marker and the implied, described candidate genes (in bold those which were confirmed and which are reported in the introduction of the main text). The columns 6–11 summarize the data of three recently published large-scale GWAS (Willer et al., 2009 (publication “WI” and “WI.b” for the Appendix of “WI.b”), Thorleifsson et al., 2009 (publication “TH”), and Meyre et al., 2009 (publication “ME”)). Note that parts of the data sets in Meyre et al. (2009) overlap with our meta-analyses data set. The table displays the phenotype, obesity risk effect allele, the frequency of the effect allele, the estimated additive effect and the related nominal p-value are derived from publicly available resources. The effect is displayed using the measurement regarded most appropriate for the design of the GWAS. The remaining columns correspond to the respective results observed GWAS meta-analysis.(0.54 MB DOC)  Click here for additional data file
Genes (59): MAF TASP1 PTER AIF1 ASTN2 SFRP1 RBFOX1 MTCH2 FNDC3B KLF14 MOCS1 SIPA1L2 MALRD1 FTO CRIM1 SMAD3 PRKCE BDNF MLXIP NEGR1 KCTD8 KCTD15 RET NTN1 MC4R MUC16 CALCR MEX3B CDH10 ITIH5 RCAN2 ETV5 SEC11C SMOC1 KLHL29 BMP2 SLC16A7 BHLHE40 AGMO HLA-DQA2 SH2B1 PTCH1 CXCR4 PRL TMEM18 MAP1A EVL GNPDA2 IGF1R NPC1 STK33 C10orf53 SEC16B TAFA5 NRXN3 BCDIN3D COL23A1 RGMA VIRMA
